Paper: PMC10167979
Gene lists read by software from the paper's tables and supplementary files (Rummagene). Names were converted to human gene symbols, whatever the organism studied; row order is not kept.

Column: baad029.nxml--Symbol
Caption: this example, we use C34 (malignant neoplasm of bronchus and lung). The result is **Table 1**  Genes related to oncocardiology in malignant neoplasm of bronchus and lung (ICD10 code: C34) and the number of studies that report the associationCRPCYBAIL6NCF4NPPBSAA1TNNI3GDF15MIRLET7CMIR146AMIR192MIR200BMIR34AMIR574MIR885
Genes (8): NCF4, CYBA, TNNI3, CRP, IL6, GDF15, NPPB, SAA1
